Paper: PMC7055154
Source: Rummagene, which extracts columns of genes from supplementary tables. Genes are given as human symbols even where the study used another organism, and not in the table's order.

Column: v1.xml-Table_1-Name
Genes (5): FLT4 GAPDH KDR PECAM1 PROX1
